Paper: PMC6536495
Gene lists read by software from the paper's tables and supplementary files (Rummagene). Names were converted to human gene symbols, whatever the organism studied; row order is not kept.

Column: 41598_2019_44405_MOESM1_ESM.docx-0-Soil; 41598_2019_44405_MOESM1_ESM.docx-1-SOIL; 41598_2019_44405_MOESM1_ESM.docx-2-Soil
Caption: Brazilian soils are classified in 13 groups (Fig. **S2**)  Supplementary file
Genes (15): RPS26 RPS15 RPS27 RPS20 PSMD1 RPS24 RPS17 RPS18 RPS13 RPS21 RPS19 RPS25 RPS23 RPS5 RPS16
